Paper: PMC11408251
Gene lists read by software from the paper's tables and supplementary files (Rummagene). Names were converted to human gene symbols, whatever the organism studied; row order is not kept.

Column: 41380_2024_2453_MOESM2_ESM.xlsx-Table_S2-Unnamed_1
Genes (92): RTCA, YWHAZ, GNAZ, VPS4B, ARID4B, JMJD1C, RAI1, PPID, GP1BB, SSR1, TM9SF2, TNXB, RAB1A, GCC2, RADIL, PTGR2, TMEM59, DNAJC3, KDM3A, RPGR, RPRML, CCNK, XRN2, DENND10, ADAM10, PTGS2, CAPZA1, SLITRK2, DCP2, ATL3, RICTOR, AK3, YME1L1, TLE1, B4GALNT1, SMIM13, IDH1, PRDX3, SERINC1, ACSL4, DNAJB6, PPP6C, SLC36A4, SORBS2, RBM39, ARF4, SPPL2A, SCLY, PEX5, POLR2B, HYCC2, SDSL, TM9SF3, ILRUN, UTP6, HNRNPC, ELMOD2, RAP1A, PTBP3, DHX15, TRIP4, ST3GAL3, PKDCC, CEP170, ITGB5, TNKS2, GPBP1, SPTB, WLS, CUL3, HNRNPLL, ACTR3, MAPRE1, GPM6B, SIKE1, ANKRD12, RLF, EIF4G2, BZW1, HPS1, NKAP, PELI1, CCAR1, DOCK11, CYRIB, ASPSCR1, TMEM33, NUP153, SEMA3C, PDE4B, ENPP2, SNX6

Column: 41380_2024_2453_MOESM2_ESM.xlsx-Table_S3-Unnamed_3
Genes (477): DENND5A, KPNB1, CERT1, ATAD2B, LYST, PTPN12, CLP1, PAK2, UBE2W, CNEP1R1, ZFYVE16, HNRNPH2, SHOC2, AGTPBP1, ATP7A, RAP1A, LMNB1, JKAMP, PICALM, RMND5A, SMCHD1, PIGX, LRRFIP1, CCDC186, GCA, KDM3A, PPP1R3D, SETD2, CCNG2, EXOC6, SEC24B, MPZL3, RNF145, HIF1A, RB1CC1, JADE1, CAPZA1, AHCTF1, TPD52L2, MTMR10, CEMIP2, PLAUR, QKI, RAPGEF2, PARP9, PAN3, HECA, SMYD5, ST8SIA4, TAF12, PDE4B, RPGR, GIT2, NADK, DNHD1, RPS6KA5, USP15, WASHC4, CTAGE4, AMD1, ANKRD13A, FAM120A, SRPK1, STAM2, SLC38A2, UIMC1, PPP1R12A, RAF1, HSD17B11, NR3C1, RAB21, DCTN4, CD300A, CLCN4, SAT1, RGS2, GALNT3, ZC3H11A, SRPK2, KCNJ2, LPIN2, MFAP3, CEACAM1, VMP1, DRAM1, H3-3A, YY1, JMJD1C, FRY, TMEM167B, LONRF1, PPP1R3B, RNF146, WAC, WDFY3, ACTR3, ASB7, KBTBD2, IRF2, IRF1, RSBN1L, TM9SF2, SMS, RC3H1, RPAP3, SENP6, COP1, SERINC1, LYRM1, DENND10, ECE1, HYCC2, DCP2, PSTPIP2, PLEK, CUL4B, OSM, ZFAND5, MPZL2, FLOT1, SPAST, RAB1A, KPNA4, RILPL2, LXN, MAPK1, USP38, SERPINB1, CCDC28A, PPTC7, RAB10, ZNF24, PTPRE, GK3, CD53, MSL1, CPD, ELF1, ARHGAP25, RP2, LIN54, GOLM2, PIKFYVE, DYRK1A, BCL6, TDP2, EIF4G2, ARPC5, AKIRIN1, FLI1, MAP3K8, PPM1B, SEC23A, BAZ2B, ZBTB34, EFR3A, RAB11A, H3C11, TOR1AIP1, SPG11, ABI1, TBC1D23, SH3GLB1, SAMTOR, BCLAF3, HBP1, BKGD, DNAJB6, MCL1, ASAH1, JAK2, ELOVL5, CYB5R4, FBXL5, FAM199X, TET2, CREM, RNF111, AFF1, USP3, RTF1, BCL2L11, GNB4, CDC40, NIN, TOPORS, STX11, SPPL2A, ZDHHC17, NABP1, STXBP5, CUL3, ADAM10, VAV3, KIF5B, CDKN1B, NRBF2, TDRD7, CYRIB, ZNF200, ANKRD12, PAIP2, VPS4B, RB1, GPBP1L1, VCPKMT, RAB5A, GABARAPL1, PSEN1, PTPRC, AMPD3, HEATR5A, USP32, FCHO2, STAG2, DOCK11, STX3, GOLGA7, HIVEP1, NAB1, NUP153, SNX13, UBE2D3, PPP4R1, MAT2B, MBP, PLCG2, FNDC3B, GNA13, MEGF9, MORC3, NUMB, H3C8, STARD3NL, YTHDF3, RTF2, ARFGAP3, TMX4, PPP2CA, BID, ALPK1, KLHL12, DYNC1LI1, TLR6, BTBD10, USP25, KLF3, NMI, ZNF148, TP53INP1, LMBRD1, VCPIP1, BOD1L1, PPP1R15B, OXSR1, BMAL1, FCHSD2, BRCA1, CHMP1B, RNF149, FGL2, PARP8, GMPR2, BAZ1A, TAB3, RRM2B, CD58, SLC2A3, P2RY13, CPEB4, PAFAH1B1, MAP3K1, MNDA, GADD45B, LBR, ITPRID2, HEXIM1, NBN, SYNJ1, UBE2B, RIC1, ERBIN, TLE4, RNF19A, MAP2K4, ENTPD1, PAFAH1B2, KIDINS220, RIT1, ZNF20, CCSAP, DOCK4, F2RL1, SNRK, MIER1, RESF1, OSBPL8, TMEM71, RNF13, TMEM170B, PTBP3, FAM174A, TMEM33, RHOQ, ACSL4, KDM7A, OSBPL11, ZNF586, ARRDC3, PAPOLG, CEP63, RAC1, PTGS2, POLB, CD302, B3GNT5, SEL1L, CAPZA2, RAB8B, SNX6, RAB31, ITM2B, DOCK8, TMEM154, ARFIP1, IL10RB, TRIM34, SOS2, MOSPD2, RAD21, PHF3, PCMTD1, UBXN2B, IFRD1, GPBP1, BACH1, PPP2R5A, HNRNPK, H3-5, SRBD1, RBM5, SENP2, TASL, BNIP2, GALNT7, KDM6A, STK3, CHUK, HIPK1, DDX3X, TM9SF3, ARID4B, MAP3K5, NPEPPS, NBR1, DUSP6, H3C3, IRAG2, TAGAP, SPAG9, FOS, OSGIN2, CSNK1A1, MAN1A1, AFTPH, MIS18BP1, ARFGEF1, NDEL1, LYSMD2, RAB27A, NEDD9, BTG2, PTEN, TUT7, KMT2C, DICER1, ZNF143, TIPARP, WDFY1, DOCK9, RNF26, RNASEL, CRNKL1, NAMPT, HNRNPH3, FBXW7, DIP2B, SCAF11, ASPSCR1, LSM14A, PEX16, ZNF281, SETX, STXBP3, IL1B, CIRSR, PIP4P2, ETF1, FAS, TGFBR2, MXD1, CDC50A, RNF141, ATG3, MYD88, RUNDC1, NUP58, FBXL3, KIAA0232, CSRNP1, SLC31A2, EXOC8, RLF, WDR47, TAB2, CNBP, BTN2A1, H3C13, GPR155, RICTOR, FPR2, ATP6V1B2, LRRK2, RAB18, FBXO30, SNX10, EDEM3, WAPL, FMR1, TLR1, ZEB1, SP3, FYB1, LAMP2, FOXN2, CLIP1, COPB2, PELI1, OSER1, TBK1, PPP3CA, PTP4A1, ATOSA, PKN2, PJA2, ETS2, RIPOR2, SCYL2, MTPN, MARCHF7, RCOR1, FAM8A1, STX7, IKBIP, CEP170, CMTM6, SPTLC1, CASP9, SLMAP, N4BP2L2, NFIL3, FAR1, TRIM27, BICD2, SPOPL, PPP2R2A, DAPP1, RMI1, RAP2C, RBM47, OGFRL1, TLR4, PPIF, PCF11, CRKL, BLTP3B, RCBTB2
